Paper: PMC8059806 (part 27 of 52)
Gene lists read by software from the paper's tables and supplementary files (Rummagene). Names were converted to human gene symbols, whatever the organism studied; row order is not kept.

Column: pone.0249406.s001.xlsx-2316-Unnamed_2
Genes (992): ABAT, ABCA3, ABCF2, ABCG1, ABCG4, ABHD12, ABHD17A, ABTB1, ABTB3, ACADS, ACBD4, ACIN1, ACTR1A, ACY1, ADAM19, ADAMTS15, ADCY6, ADGRB2, ADGRD1, ADIG, ADPRHL1, ADRB3, AGER, AGO2, AGPAT1, AGPAT5, AGXT, AHSA1, AIFM2, AKT1S1, ALPL, AMPD2, ANKH, ANKRD13A, ANKRD28, ANP32A, AOAH, AOC3, AP1B1, AP2A1, AP3D1, AP3M2, AP3S2, APBA2, API5, APLNR, AQP5, AREL1, ARFGAP2, ARFGAP3, ARFRP1, ARHGAP1, ARHGAP10, ARHGEF11, ARHGEF7, ARID5A, ARPC1B, ARPC5L, ASB2, ASB5, ATG13, ATG4B, ATN1, ATP2A3, ATP4A, ATP6AP1, ATP6V0E2, ATXN7L3, B4GALNT3, B4GALNT4, B4GALT1, BAALC, BACE1, BAIAP2, BAIAP2L2, BATF, BAZ1B, BCL2L1, BCL2L11, BCL2L13, BCO1, BDH1, BEND5, BEST1, BLCAP, BOD1L1, BRD3, BRD9, BRF1, BRK1, BRPF3, C1QC, C1QL3, C1QTNF1, C1QTNF6, C1QTNF9, C1R, C1orf122, C6orf89, C7, CA7, CABLES1, CACNA1S, CACNG1, CACNG2, CAMK1D, CAMSAP1, CAMSAP3, CAPN5, CARD11, CARHSP1, CASTOR1, CAV1, CAVIN1, CBX6, CBY1, CCDC116, CCDC12, CCDC3, CCDC8, CCDC85C, CCDC86, CCDC92, CCL21, CCN5, CCND3, CCR7, CCS, CD151, CD1A, CD52, CD53, CD79A, CDA, CDC25B, CDC42BPB, CDC42BPG, CDC42EP4, CDCA8, CDH20, CDH23, CDK18, CDKN1B, CDPF1, CEACAM19, CELF4, CENPC, CENPM, CGREF1, CHD2, CHI3L1, CHP2, CHRM4, CHST13, CIAPIN1, CIB1, CIRBP, CISH, CLCN7, CLDN15, CLDN2, CLDN3, CLEC2L, CLEC3B, CLIC2, CLIC3, CLSTN3, CLTB, CMTM7, CNGA3, CNNM2, COG3, COG8, COL17A1, COL26A1, COL27A1, COL6A2, COLQ, COQ8A, CORO1C, COTL1, COX10, COX19, COX6B1, CREB3L2, CRHR2, CRISPLD2, CRYBB3, CRYL1, CSF3, CSGALNACT1, CSK, CSNK1D, CSNK1G2, CSNK1G3, CTDSP2, CTPS1, CTSA, CTSD, CTSZ, CTTN, CUEDC1, CUL4A, CUL7, CUL9, CUX2, CXXC5, CYB561, CYP8B1, CYREN, CYTH4, DAB2IP, DAGLB, DAP, DBN1, DCAF11, DCTD, DDAH1, DDR1, DDX19A, DENND10, DEXI, DGKD, DHCR7, DHX38, DIP2C, DIPK1C, DIS3L2, DLG3, DLG5, DLL1, DNAJB2, DNAJC11, DNAJC27, DNM2, DNMBP, DOCK5, DOCK8, DOHH, DOK1, DOK5, DOLPP1, DPAGT1, DPP10, DRC4, DRD2, DTX2, DUS1L, DUSP22, DUSP3, DYRK1B, DYSF, E2F4, ECEL1, ECHS1, EDF1, EEFSEC, EEIG1, EEPD1, EFCAB6, EFHD1, EFNA3, EHD2, EIF3B, EIF4H, ELAC2, ELF3, ELMO2, ELOF1, ELOVL1, EMG1, EMILIN1, EMILIN2, EML3, ENDOV, ENSA, ENTPD8, EPAS1, EPHA2, EPHB4, ESCO2, ESRP2, ESS2, F12, F13A1, FADS6, FAM110D, FAM120B, FAM131A, FAM167A, FAM168B, FAM20C, FAM234A, FBF1, FBLIM1, FBLN5, FBXL14, FBXL15, FBXO36, FBXW2, FBXW5, FCHO1, FDFT1, FEM1A, FGF2, FIZ1, FKBP8, FMNL1, FNIP2, FOSB, FOSL2, FOXA3, FRMD8, FRS3, FUZ, FXYD6, FXYD7, FZD1, FZD7, GABBR2, GADD45B, GADD45G, GADL1, GALNT16, GALNT17, GALNT6, GAN, GAPDHS, GAS2, GAS7, GATA2, GATA4, GCK, GDF6, GDI2, GET3, GFUS, GGA3, GINS4, GJA5, GJB1, GJB4, GLRX5, GMEB2, GNA12, GNA15, GNB2, GNG4, GNG7, GNPTG, GNS, GORASP2, GPC1, GPR137, GPR146, GPR162, GPS1, GRK3, GRK4, GRK5, H1-0, H1-4, H2AC25, H2AX, HDAC7, HDGFL1, HEPACAM, HES2, HES5, HEXA, HIRA, HLX, HMGXB3, HOXB4, HOXB9, HPCAL1, HPCAL4, HPS4, HSPA12B, HTRA3, HTT, HYAL2, ICA1, ICAM5, ICE1, ICMT, ID1, IDH1, IER2, IER3, IFFO1, IGF2, IGF2BP2, IGFBP3, IGSF9, IKBKE, IKZF1, IL10RB, IL12RB1, IL1A, IL1B, IL34, IL6R, ING4, INSIG1, INTS1, INTS3, IPO7, IRAK1, IRF8, ITGAD, ITM2C, ITPRIP, JAG1, JAM3, JDP2, JMJD6, JOSD2, JUNB, KCNA2, KCNB1, KCNE4, KCNH3, KCNMB1, KCNT1, KCTD10, KCTD15, KCTD17, KCTD5, KDM5B, KDR, KEAP1, KHNYN, KIAA0319L, KIAA1549, KIF3B, KIF3C, KLF15, KLF6, KLHDC8B, KLHL18, KPTN, KRI1, KRT86, KYAT1, LAMB3, LARS2, LASP1, LAT2, LBH, LEMD2, LENG8, LFNG, LHFPL2, LHFPL4, LHX5, LIF, LIG1, LIMK1, LIMK2, LIPE, LLGL2, LMAN2, LOXL2, LPAR2, LPAR5, LRATD1, LRATD2, LRFN3, LRPAP1, LRRC10B, LRRC14, LRRC23, LRRC71, LRRFIP1, LRRK1, LSM12, LSMEM2, LSP1, LSS, LTBP3, LY6D, LZTS1, MAB21L4, MAFF, MALL, MAN2B1, MAP2K2, MAP2K3, MAP2K4, MAP3K11, MAP3K3, MAP3K4, MAP4K2, MAP6, MAPK15, MAPK8IP1, MAPK8IP2, MAPK8IP3, MAPKAP1, MAPKAPK3, MAPRE3, MARCHF8, MARVELD1, MASP1, MBOAT1, MBOAT7, MCAT, MCM2, MCRIP1, MCRIP2, MDGA1, MED15, MED19, MED20, MED26, MEIS1, METAP1D, MFAP2, MFAP4, MGRN1, MICALL1, MICALL2, MID1, MID1IP1, MIEF1, MIER2, MIGA2, MIOX, MLYCD, MMP15, MOB2, MOK, MON1B, MORN5, MPP1, MRC2, MRPL28, MRPL36, MRPL41, MRPS10, MRPS2, MRPS9, MRTFB, MRTO4, MTA1, MTA3, MTCH1, MTG1, MTMR3, MTSS1, MVD, MXD1, MYADML2, MYL3, MYL4, MYL9, MYO1C, MYO1D, NACC1, NAGPA, NAIF1, NAP1L4, NAPA, NAT14, NAV1, NCDN, NCK2, NDE1, NDEL1, NDRG1, NDUFAF6, NDUFS6, NECTIN4, NEDD9, NEURL4, NIBAN2, NKX2-2, NKX2-3, NLRP6, NLRX1, NOL10, NOL12, NOXA1, NPAS4, NR1I2, NR2C2, NR2F1, NR2F6, NR4A2, NR5A1, NRBP2, NRXN2, NSG2, NSMCE3, NTMT1, NTNG2, NUDCD3, NUDT16L1, NUP210, OGDH, ORAI3, OSBP2, OSCP1, OSR1, OTOP3, OTUB2, OVOL1, P3H3, PACC1, PACSIN1, PAK5, PANK4, PANX2, PAOX, PAQR3, PAQR4, PAQR8, PARN, PARP16, PATZ1, PAX5, PCBD1, PCDHA13, PCDHGC3, PCSK7, PDCD1, PDE2A, PDE8A, PDLIM2, PEF1, PEX5, PFKFB3, PFKL, PGF, PGPEP1, PHACTR1, PHC2, PHETA2, PHF19, PHF2, PHF20, PHLDA2, PHYHIP, PI4KB, PICK1, PIK3IP1, PIK3R2, PIK3R5, PIN1, PINK1, PITX3, PKLR, PLA2G2F, PLBD2, PLCB3, PLCG1, PLEKHM1, PLEKHO2, PLK1, PLPP7, PLXDC1, PLXNA2, PLXNB2, PMEPA1, PMM2, PNPLA1, POFUT2, POLDIP3, POLN, POLR1A, POLR3A, POLR3H, POMT1, PPIL2, PPP1R12C, PPP1R35, PPP1R37, PREX1, PRKAB1, PRKAG3, PRKRIP1, PRMT2, PRR15L, PRRG2, PRRT1, PSD, PTGDR, PTPA, PTPN3, PTPN7, PTPRS, PUDP, PXDC1, PYCR1, RAB11B, RAB11FIP3, RAB11FIP5, RAB15, RAB1B, RAB20, RAB22A, RAB35, RAB40C, RAB8A, RANGAP1, RAPGEF2, RARA, RARRES2, RASD1, RASD2, RASL10A, RASL11B, RAVER1, RAX2, RBBP5, RBFOX3, RBM19, RBP1, RCAN1, RCL1, RCVRN, RDH13, REEP2, REEP6, RFC2, RFC5, RFX2, RGP1, RGS19, RGS3, RHBDD2, RHOB, RHOF, RHOT2, RNASET2, RNF114, RNF135, RNF166, RNFT2, RNPEPL1, RNPS1, ROBO4, RPGRIP1L, RPP40, RPRD1B, RPS19BP1, RPS6KA2, RPUSD4, RRAS, RRBP1, RUFY4, RXRB, SARM1, SARS2, SATB1, SAXO4, SCAMP4, SCN2B, SCN4B, SCPEP1, SCRN1, SCUBE1, SDC1, SDS, SELENON, SELPLG, SEMA4D, SEMA4G, SERBP1, SERPINE1, SFRP1, SFSWAP, SFXN5, SGO1, SGSM1, SH3BGR, SH3BP4, SHB, SHC1, SHF, SHMT1, SHMT2, SIGIRR, SIK2, SIRT6, SKOR2, SLA2, SLC13A3, SLC16A3, SLC16A6, SLC17A7, SLC1A4, SLC20A2, SLC22A23, SLC25A1, SLC25A19, SLC25A22, SLC25A25, SLC25A29, SLC25A42, SLC25A47, SLC28A1, SLC29A1, SLC37A1, SLC38A10, SLC38A3, SLC39A13, SLC41A3, SLC43A3, SLC61A1, SLC68A1, SLC6A1, SLC6A12, SLC6A2, SLC6A8, SLC6A9, SLC7A8, SLURP1, SMAGP, SMARCB1, SMG7, SMO, SMTNL2, SNN, SNX9, SPACA4, SPATA13, SPATS2, SPECC1L, SPNS1, SPOCK2, SPSB3, SPSB4, SQSTM1, SREBF1, SRP68, SS18L1, SSH3, SSNA1, SSR2, SSRP1, ST3GAL1, ST3GAL5, ST6GALNAC6, STARD7, STIMATE, STK40, STOM, STRA6, STRAP, STS, STX16, STX1A, STX3, STX6, SULT4A1, SUN2, SURF6, SV2A, SVOP, SYMPK, SYNDIG1, SYNDIG1L, SYNGAP1, SYNGR2, SYNGR3, SYP, SYT13, SYT3, TAFA5, TAGLN2, TBC1D10C, TBC1D14, TBC1D22A, TBX21, TCF21, TEAD3, TENT4A, TEX264, TEX29, TFAP2A, TFAP4, TFDP1, TFE3, TGFBR2, TGFBRAP1, TGM5, TGOLN2, THEM6, THY1, TIMCC, TINAGL1, TIPIN, TLE3, TLR4, TM9SF4, TMCC2, TMEM109, TMEM120B, TMEM125, TMEM161A, TMEM176A, TMEM184B, TMEM187, TMEM222, TMEM229B, TMEM59L, TMEM63B, TMEM8B, TMEM94, TMPRSS2, TMPRSS6, TMUB1, TMX4, TNK2, TNNT1, TNS1, TNS4, TOLLIP, TPRN, TPST2, TRAF1, TRAF3, TRAPPC10, TRAPPC12, TRAPPC6A, TRAPPC9, TRARG1, TRIM25, TRIM63, TRMT61A, TRPV4, TSC22D4, TSPAN11, TSPAN14, TTLL12, TTLL3, TTYH2, TULP3, TUSC1, TXN2, TYRO3, UBE2G2, UBE2L6, UBTD1, UFD1, UHRF1, UNC13D, UNC5A, UNC5B, UNC93B1, UNK, UQCRC1, USP20, USP22, USP39, USP40, USP5, UTP11, VAMP1, VAPB, VCL, VIPAS39, VIPR1, VPS26B, VPS26C, VPS4A, VSTM2L, VWA1, WASF3, WDR1, WDR5, WIZ, WNT11, WSB2, YARS1, YARS2, ZACN, ZAR1, ZDHHC3, ZFAND2A, ZFP36, ZFP36L1, ZFYVE1, ZFYVE27, ZGPAT, ZNF19, ZNF205, ZNF276, ZNF362, ZNF653

Column: pone.0249406.s001.xlsx-2325c-Unnamed_1
Genes (1072): ABAT, ABCA6, ABCC5, ABCD4, ABHD6, ABI3BP, ABT1, ACTL7A, ACYP2, ADAM23, ADAMTS6, ADAT2, ADCYAP1, ADGRB1, ADGRD1, ADGRL3, ADGRL4, ADK, ADPGK, AFM, AGFG1, AGGF1, AGMAT, AGPAT3, AGPAT5, AHCYL2, AKAP10, AKAP6, AKIRIN1, ALDH1A1, ALDH3A2, ALDH9A1, ALDOB, ANGEL2, ANK3, ANKFN1, ANKFY1, ANKH, ANKIB1, ANKRD22, ANKRD40, ANKRD46, ANKRD49, ANO4, ANTXR1, ANTXR2, ANXA3, ANXA5, AP1S3, AP3B1, AP3M2, AP5M1, APBB2, APC, APCS, APOL1, APPBP2, APPL1, APRT, AQP4, ARHGAP25, ARHGAP36, ARHGEF28, ARHGEF3, ARL5B, ARMC1, ARMCX3, ARMCX6, ARPC5, ARPP21, ARRDC3, ARV1, ASNSD1, ATF6B, ATG14, ATG4C, ATOH1, ATP1B4, ATP4A, ATP6V1A, ATP6V1G1, ATXN2, ATXN7L3, AVEN, AZIN1, B3GALT2, B3GNT5, B4GALT1, BAALC, BAZ2A, BBOF1, BBX, BCL2L15, BCOR, BDH1, BHLHE41, BLOC1S4, BORA, BRK1, BSDC1, BTRC, C17orf67, C1GALT1C1, C1orf122, C2CD5, C5AR2, C6orf89, C8A, CA5B, CAB39, CACNG2, CALCR, CALHM4, CALU, CAMK2A, CAMK2N1, CAMTA1, CAP1, CAPN13, CAPN3, CAPRIN1, CAPZA1, CAPZB, CARNMT1, CASC3, CASP3, CATSPERT, CAV1, CBLN2, CCDC127, CCDC152, CCDC170, CCDC25, CCDC82, CCDC83, CCNDBP1, CCNE2, CCNT1, CCR4, CCR7, CD109, CD1A, CD300LG, CD302, CD53, CD58, CD86, CDC42BPA, CDC42EP4, CDC42SE2, CDH10, CDK2AP2, CDKL1, CDKN1B, CDKN2AIP, CDON, CDR2, CEACAM1, CENPA, CENPC, CENPQ, CEP112, CEP120, CEP43, CEP85L, CEP97, CERS3, CERS4, CETN2, CFAP58, CFAP97, CFL2, CHMP2B, CHST4, CHURC1, CIPC, CLDN2, CLHC1, CLINT1, CLIP1, CLSTN3, CLYBL, CMBL, CMPK1, CNEP1R1, CNKSR2, CNOT2, CNOT7, CNPY4, CNR2, CNST, CNTRL, COA3, COBL, COL1A1, COL8A1, COMMD10, COMMD2, COMMD8, COPZ1, CORO2A, CPA3, CPEB3, CRBN, CREBL2, CRISP2, CRISP3, CSE1L, CSNK1G3, CTDSPL, CTRC, CUX2, CWF19L1, CWF19L2, CXCL6, CXCR2, CXXC5, CYB5R1, CYB5R3, CYB5R5, CYP19A1, CYP1A2, CYP4V2, DAD1, DAP, DAXX, DBNDD1, DBT, DBX1, DCAF12, DCLK1, DDAH1, DDHD2, DDX19A, DDX3Y, DDX52, DDX56, DDX6, DEK, DENND4A, DENND4B, DERA, DESI1, DGAT2L6, DGKB, DGKE, DHRS4, DIP2B, DIS3L2, DKK3, DNAJC16, DNAJC18, DNAJC27, DNAJC6, DNAL1, DNASE1, DNASE1L2, DNMT3A, DOCK9, DPH5, DR1, DRAM2, DSG1, DSN1, DTNA, DUS4L, DYNLT1, EAPP, EBPL, ECHS1, EDN2, EDNRA, EDNRB, EDRF1, EEF1A1, EFCAB14, EFHD1, EGLN3, EID1, EIF2S2, EIF3E, EIF5, ELAVL1, ELAVL4, ELK3, ELOA, ELOVL5, EMC4, EMX2, ENOPH1, EOGT, EPB41L3, EPB41L5, EPHX4, EPM2A, ERBB3, ERG, ERP27, ESCO1, ESD, ESYT2, ETNK1, ETS1, ETV1, EXTL3, EZH1, EZR, F11R, F2R, FAM117B, FAM120A, FAM162B, FAM167A, FAM177A1, FAM185A, FAM3C, FAM78A, FAM89A, FARP1, FBN1, FBXL2, FBXO36, FCGR3A, FCHO2, FDFT1, FECH, FGF13, FGF20, FITM2, FKBP14, FKRP, FMO3, FMO5, FMOD, FNTB, FRMD4A, FRMD4B, FSHR, FUNDC1, FYB1, FZD1, G6PC1, GAB1, GABPB2, GABRA1, GADD45B, GATC, GBP4, GCSH, GDAP1, GEM, GHDC, GIN1, GLIPR2, GLOD4, GMFG, GNAL, GNG4, GNPTG, GNS, GOLT1B, GORASP2, GPATCH3, GPD2, GPR173, GPR183, GRIA2, GRPEL1, GRPEL2, GUCY2F, GYS1, H1-0, H2BC3, HABP2, HACD1, HAS2, HAUS2, HBEGF, HCLS1, HECTD3, HEYL, HHIP, HIBADH, HIPK3, HKDC1, HMG20A, HMGN1, HMGN2, HNMT, HNRNPH1, HNRNPH2, HOXA4, HOXB3, HPCAL4, HR, HSDL1, HSF1, HSPA4, HTR2A, HYAL2, HYLS1, ID2, IFT38, IGF2, IGF2BP2, IKBKB, IL17RB, IL22RA1, IL33, IL36G, IMPA2, IMPACT, INHBA, INPP5D, INPPL1, INVS, IPMK, IQGAP1, ISLR, IST1, ITCH, ITGA4, ITGA8, ITGB8, ITK, ITPR2, ITPRID2, ITPRIP, JAK1, JARID2, JKAMP, JPH1, JPH3, KCMF1, KCNJ10, KCNJ13, KCNJ15, KCNMB1, KCNRG, KCTD7, KDM3A, KGD4, KHDC4, KHDRBS2, KIF24, KIF3C, KIF5C, KLF11, KLKB1, KRR1, KXD1, L2HGDH, L3MBTL3, LAMA2, LAMP5, LAPTM4B, LAPTM5, LARS2, LAS1L, LCORL, LDAF1, LGSN, LHFPL4, LHX2, LIN7C, LIPA, LIX1L, LMO4, LNP1, LOX, LPAR4, LPCAT3, LPL, LRATD2, LRIG2, LRP12, LRP8, LRRC3, LRRC49, LRRC57, LRRFIP1, LRRN2, LRRTM3, LUC7L, LYAR, LYN, LYPD6B, LYSMD2, LYST, LZTS3, MAFF, MAGEE2, MAGI3, MAK16, MAL2, MAMSTR, MAP2K1, MAP2K4, MAP3K7, MAP3K8, MAP4, MAP4K5, MAPK1IP1L, MAPK8, MARCKS, MARK1, MASP2, MATN2, MBL2, MBLAC2, MC2R, MDFIC, MDH1, ME1, MED14, MEF2A, MEIS1, MEOX1, MEOX2, MEST, MET, METTL14, METTL21A, MFN1, MIA3, MICU1, MIEF1, MIER1, MINDY2, MIPOL1, MIS12, MLLT3, MME, MMP15, MMP20, MNAT1, MON1B, MORC2, MORN2, MOSPD1, MPL, MPZL2, MPZL3, MRAS, MRPL45, MRPL53, MRPL57, MRPS12, MSH3, MSMO1, MTCH2, MTHFD2L, MTHFS, MTMR10, MTMR2, MTMR4, MTMR6, MTMR7, MTSS1, MTX2, MXI1, MYADML2, MYC, MYL1, MYO10, MYO7A, MYOT, MYOZ3, N4BP2L1, NAA30, NAA35, NAB1, NCAN, NCAPG2, NCEH1, NCOA7, NDUFA1, NDUFA2, NDUFAF1, NDUFS1, NEDD9, NFE2L1, NFKBIZ, NHLRC2, NKX2-1, NLGN2, NLGN3, NLK, NOD2, NOL8, NPHP1, NPNT, NR2F1, NR2F2, NRAS, NRBP2, NSDHL, NSF, NUDT11, NUDT12, NUDT13, NUDT5, NUDT9, NUP43, NUP58, OASL, ODAM, OGN, OPALIN, OSBPL11, OTOR, OVOL1, OXR1, P2RY13, P2RY6, P3H2, PA2G4, PABPC1, PAFAH2, PAK1, PAK6, PALM2AKAP2, PARD3B, PARN, PARP9, PBK, PBX3, PCDH8, PCDHA13, PCDHGA2, PCDHGC3, PCK2, PCLAF, PCNP, PCNX4, PDE4B, PDE7B, PDF, PDGFRA, PDGFRL, PDHB, PDLIM5, PDXDC1, PEBP1, PEX12, PEX13, PEX7, PFKFB3, PGK1, PGM2, PGPEP1, PHACTR4, PHYHIPL, PHYKPL, PID1, PIK3C3, PILRA, PIPOX, PITPNB, PKM, PLA2G4D, PLA2R1, PLAC1, PLCL2, PLEKHA3, PLEKHB2, PLEKHS1, PLIN1, PLN, PLOD1, PLOD2, PLP1, PLPBP, PLPPR2, PLS3, PLXNC1, PNKD, POLA2, POLDIP2, POLR1D, POLR2D, POLR3B, POMP, POMT2, PON2, POSTN, PPARA, PPARGC1A, PPIC, PPIL1, PPIL4, PPP1CC, PPP1R21, PPP2CB, PPP3CC, PRDM1, PRELP, PREX2, PRKACB, PRKAR2B, PRND, PRNP, PRPF38A, PRSS37, PRUNE2, PSMA6, PSMC3IP, PSMD10, PSMD12, PSME4, PSMG2, PTAFR, PTBP1, PTCH1, PTGER2, PTK2, PTMA, PTPRD, PTTG1IP, PUDP, RAB11FIP2, RAB1A, RAB24, RAB32, RAB35, RAB5B, RAB6A, RAB6B, RABGAP1L, RABGGTA, RALB, RALGAPB, RAMAC, RANBP1, RANBP17, RAPGEF4, RASD2, RASEF, RBBP5, RBFOX3, RBM22, RBM27, RBM34, RBM7, RBMS3, RCAN1, RCBTB2, RCOR3, RCSD1, RDH13, RDH8, REEP3, REEP5, RER1, RGS5, RGS7BP, RHOF, RHOU, RICTOR, RIDA, RILPL1, RIMS2, RING1, RIOK3, RIPK3, RIT1, RNASE6, RNF10, RNF14, RNF144B, RNF168, RNF185, RNF19A, RNF20, RNF31, RNF34, RNF43, RNF44, RNF7, RORB, RPAP3, RPH3A, RPL9, RPN1, RPS26, RPS6KC1, RPUSD1, RSAD2, RSPO3, RSRC2, RUBCNL, RUFY4, RUNDC3B, S100PBP, S1PR1, S1PR3, SACM1L, SAE1, SAPCD1, SAR1B, SAT1, SCD, SCG5, SCN4B, SCP2, SEC22B, SEH1L, SELE, SEMA4A, SEMA4F, SEMA6D, SENP6, SEPHS1, SEPTIN7, SERAC1, SERPINB2, SETMAR, SFRP1, SFRP2, SFRP4, SFT2D1, SGK3, SGMS1, SGO2, SH3BGR, SH3BP4, SHC1, SHD, SHE, SHISA2, SHOC2, SIDT2, SIN3B, SIRPA, SIRT1, SIRT2, SIX3, SKA3, SKAP2, SLA2, SLAIN1, SLAMF7, SLC10A4, SLC11A2, SLC13A1, SLC17A7, SLC18A2, SLC19A3, SLC1A1, SLC20A1, SLC25A22, SLC25A26, SLC25A44, SLC25A51, SLC2A2, SLC2A3, SLC35A3, SLC38A2, SLC39A14, SLC44A2, SLC4A7, SLC9D1, SLCO1A2, SLMAP, SMAD5, SMAGP, SMC4, SNAI2, SNAP25, SNAPC5, SNCAIP, SNTA1, SNX11, SNX20, SNX5, SNX7, SOAT1, SOBP, SOX15, SOX5, SP140L, SPATA4, SPATA6L, SPATS2, SRD5A1, SRGN, SSBP2, ST3GAL6, ST6GALNAC5, ST8SIA4, STAT3, STC1, STMN4, STOM, STON1, STRBP, STX18, STXBP5, SUB1, SUMF1, SUMO2, SUSD4, SUV39H1, SUV39H2, SV2B, SVOP, SWT1, SYNC, SYT4, TAPBPL, TBC1D19, TBC1D20, TBL2, TBX21, TBXA2R, TCF12, TCF7, TENT5D, TEX261, TFE3, TGDS, THAP2, THAP5, THAP6, THEM4, THEMIS, THSD7A, TICAM2, TIFA, TIMCC, TIMM22, TIMM9, TIMP4, TKTL1, TKTL2, TLCD5, TLK2, TLR2, TM4SF1, TM6SF1, TM7SF3, TM9SF4, TMED5, TMEM106B, TMEM106C, TMEM120B, TMEM143, TMEM170A, TMEM182, TMEM185A, TMEM213, TMEM215, TMEM220, TMEM230, TMEM231, TMEM50A, TMEM87A, TMEM88, TMOD2, TMT1A, TMX1, TNF, TNFAIP8, TNFRSF11B, TNFSF18, TNK2, TNS3, TOMM20, TOMM5, TOX, TP63, TPK1, TPM2, TPM3, TRAF6, TRAT1, TRIB3, TRIM52, TRIM6, TRIM63, TRIO, TRIP6, TRMT13, TRMT1L, TSPAN11, TSPAN2, TSR2, TST, TTC22, TTLL11, TTYH1, TUBAL3, TUBGCP6, TUFT1, TUSC3, TVP23B, TXNDC12, TYK2, TYW3, U2AF1, UBA2, UBAC2, UBE2D2, UBE2L3, UBE3A, UBLCP1, UBR5, UGT2A3, UGT8, UHRF2, UPK1B, UPP2, URGCP, USP10, USP20, USP53, UTP11, UTP15, VAMP1, VAPB, VEGFB, VEGFD, VEZT, VIP, VMA12, VMA21, VMA22, VPS33A, VPS36, VSTM2A, VTI1A, VWA3B, WDFY2, WDFY4, WDR38, WDR43, WDR44, XPO1, YAP1, YARS2, YEATS2, YIPF5, YIPF6, YKT6, YTHDC2, YTHDF1, YTHDF3, ZBTB21, ZBTB44, ZBTB6, ZC3H10, ZC3HAV1, ZFAND1, ZFAND4, ZFAND5, ZFP36L1, ZFR, ZHX1, ZMYND11, ZMYND8, ZNF19, ZNF2, ZNF286A, ZNF341, ZNF362, ZNF391, ZNF521, ZNF583, ZNF655, ZNF677, ZNF829, ZSWIM1
